Paper: PMC10749346
Gene lists read by software from the paper's tables and supplementary files (Rummagene). Names were converted to human gene symbols, whatever the organism studied; row order is not kept.

Column: fphar-14-1178310.nxml--Targets
Caption: osteoclasts and other aspects. This undoubtedly presents a promising new direction for future research. **Table 1**  ncRNAs for OP treatment by targeting autophagyFOXO3SPRED2ATG14LC3Beclin-1, ATG12, ATG5, and LC3USP7 and KDM6BTAB2ATG16L1miR-499miR-144F-3P/HK2NLRP3AMPK/mTORmiR-188-3P
Genes (7): SPRED2, ATG16L1, FOXO3, TAB2, NLRP3, MAP1LC3A, ATG14
